Paper: PMC11365967
Source: Rummagene, which extracts columns of genes from supplementary tables. Genes are given as human symbols even where the study used another organism, and not in the table's order.

Column: 41467_2024_52045_MOESM1_ESM.pdf-0-GPCR_ID
Genes (20): ACKR3 CCR1 CCR10 CCR2 CCR3 CCR4 CCR5 CCR6 CCR7 CCR8 CCR9 CMKLR1 CX3CR1 CXCR1 CXCR2 CXCR3 CXCR4 CXCR5 CXCR6 XCR1

Column: 41467_2024_52045_MOESM1_ESM.pdf-1-CCR3
Genes (16): ACKR3 CCR4 CCR5 CCR6 CCR7 CCR8 CCR9 CMKLR1 CX3CR1 CXCR1 CXCR2 CXCR3 CXCR4 CXCR5 CXCR6 XCR1
